Paper: PMC3892293
Source: Rummagene, which extracts columns of genes from supplementary tables. Genes are given as human symbols even where the study used another organism, and not in the table's order.

Column: bph0170-1797.pdf-20-CYP2_family
Genes (14): CYP2A13 CYP2A6 CYP2A7 CYP2B6 CYP2C18 CYP2C19 CYP2C8 CYP2C9 CYP2D6 CYP2E1 CYP2F1 CYP2J2 CYP2R1 CYP2S1

Column: bph0170-1797.pdf-22-CYP4_family
Genes (12): CYP4A11 CYP4A22 CYP4B1 CYP4F11 CYP4F12 CYP4F2 CYP4F22 CYP4F3 CYP4F8 CYP4V2 CYP4X1 CYP4Z1

Column: bph0170-1797.pdf-48-Common
Genes (7): GRK1 GRK2 GRK3 GRK4 GRK5 GRK6 GRK7

Column: bph0170-1797.pdf-51-Common
Genes (16): CDC42BPG CIT LATS1 LATS2 MAST1 MAST2 MAST3 MAST4 MASTL PDK1 PKN1 PKN2 PKN3 RPS6KA4 RPS6KA5 STK38L

Column: bph0170-1797.pdf-52-Common
Genes (11): RPS6KA2 RPS6KA3 RPS6KA6 RPS6KC1 RPS6KL1 SGK1 SGK2 SGK3 STK32A STK32B STK32C
